Source: Rummagene, which extracts columns of genes from supplementary tables. Genes are given as human symbols even where the study used another organism, and not in the table's order.

Genes (2061): AARSD1 AASDH AASDHPPT ABCA1 ABCB7 ABCC2 ABCE1 ABCF1 ABCF2 ABCG2 ABHD11 ABHD13 ABITRAM ABLIM1 ACAA2 ACADSB ACAP2 ACAT1 ACIN1 ACO1 ACOT9 ACOX1 ACP6 ACSF3 ACSL5 ACTG1 ACTL6A ACTR3 ACTR3B ACTR5 ACY1 ACYP1 ADAR ADCK5 ADH5 ADPGK ADPRS ADSS2 AFF1 AFF4 AFG2A AGA AGFG1 AGGF1 AGK AGPAT5 AGPS AGTPBP1 AHCYL2 AHR AHSA1 AIFM1 AIM2 AIP AK2 AK6 AKAP10 AKAP11 AKAP5 AKAP7 AKAP8L AKIRIN1 AKR1A1 AKTIP ALG1 ALG2 ALKBH1 ALKBH3 ALKBH5 ALPK1 AMN1 AMT ANAPC10 ANKAR ANKH ANKRA2 ANKRD11 ANKRD18B ANKRD26 ANKRD6 ANP32A ANTXR2 AOPEP AP2S1 AP3M2 AP3S2 AP4S1 APEX1 API5 APIP APOD APOL2 APOL6 APOO APOOL APP APRT AQR ARAF ARAP2 ARB2A ARFGEF1 ARFGEF2 ARFRP1 ARHGAP15 ARHGAP25 ARHGAP26 ARHGAP30 ARHGAP5 ARHGEF11 ARHGEF7 ARID1B ARID4B ARID5A ARIH1 ARK2N ARL13B ARL14EP ARL3 ARL8B ARMC1 ARMC2 ARMCX2 ASCC3 ASF1A ASF1B ASH1L ASNS ASPSCR1 ASRGL1 ASXL2 ATAD1 ATAD2B ATAD3A ATF1 ATF6 ATF7IP ATF7IP2 ATG2B ATIC ATL3 ATM ATP13A1 ATP1A1 ATP2A2 ATP5F1B ATP5MC1 ATP5MC2 ATP6V0A1 ATP6V0E2 ATP6V1B2 ATP6V1C1 ATP6V1H ATP7A ATP8B2 ATP9B ATR ATXN10 ATXN2L ATXN3 ATXN7L1 ATXN7L3B AZI2 B3GALNT2 B3GNT2 BANF1 BANP BATF BBS4 BBX BCL11B BCL6 BCOR BCS1L BDH2 BDP1 BET1 BEX2 BFAR BICD2 BIRC2 BIRC6 BLM BLTP1 BLVRA BMI1 BOD1L1 BORA BPNT1 BPTF BRAF BRCC3 BRD2 BRD8 BRMS1 BRMS1L BROX BSDC1 BST2 BTBD10 BTBD7 BTF3L4 BTG2 BTLA BTN3A1 BUD13 C11orf68 C19orf47 C1D C1orf74 C2CD3 C2CD5 C9orf72 CAAP1 CACYBP CALCOCO1 CALCOCO2 CALR CAMK2G CAPN10 CARMIL1 CASP1 CASP10 CASP12 CASP2 CASP4 CASP7 CASP8 CASP8AP2 CBFB CBL CBX1 CBX5 CCAR1 CCDC47 CCDC50 CCDC66 CCDC77 CCDC82 CCDC85B CCDC91 CCNG1 CCNH CCNI CCNK CCNL2 CCNQ CCNT2 CCR4 CCR6 CCT3 CCT4 CCT5 CCT6A CCT7 CCT8 CD164 CD200R1 CD2AP CD38 CD3E CD40LG CD47 CD55 CD96 CDAN1 CDC16 CDC23 CDC25B CDC27 CDC42EP3 CDC5L CDK12 CDK4 CDYL CENPF CEP112 CEP128 CEP170 CEP19 CEP295 CEP350 CEP43 CEP44 CEP70 CEP83 CEP85L CEPT1 CERS2 CETN3 CFAP20 CFAP70 CFAP97 CFLAR CGAS CHAMP1 CHCHD5 CHD1 CHD2 CHD3 CHD4 CHD8 CHEK2 CHI3L2 CHID1 CHMP5 CHN2 CHORDC1 CHRNB1 CHTF8 CIAO1 CINP CISH CKLF CLASP1 CLASRP CLCN3 CLDND1 CLEC2D CLIP1 CLIP4 CLK4 CLNS1A CLPTM1 CLTA CMAS CMC1 CMPK2 CMTR1 CNBP CNIH4 CNN2 CNNM4 CNOT2 CNP COA1 COA4 COA6 COASY COG5 COPB2 COPS2 COPS3 COPZ1 COQ2 COQ5 COQ6 COQ9 CORO1B CORO2A COX11 COX15 CPAP CPNE1 CPNE3 CPSF2 CPSF3 CPT1A CR2 CRAMP1 CREB1 CREG1 CREM CRIPT CRK CRLF3 CRLS1 CRTC3 CSE1L CSK CSNK1A1 CSNK1D CSNK2A1 CSNK2B CST6 CTLA4 CTNNB1 CTPS1 CTR9 CTSC CTSH CTSL CTU2 CUL5 CUX1 CWC22 CWC25 CWC27 CXCL10 CXCR5 CYB5D2 CYCS CYSLTR1 CYTH4 DAP3 DAPP1 DARS1 DAXX DBR1 DCAF13 DCAF17 DCP1B DCP2 DCTN4 DCTPP1 DCUN1D1 DCUN1D4 DCXR DDB2 DDIT4 DDRGK1 DDX10 DDX17 DDX27 DDX31 DDX3X DDX52 DDX54 DDX55 DDX56 DDX60 DDX60L DECR1 DEF6 DEK DENND10 DENND4B DGCR2 DGLUCY DGUOK DHPS DHRS3 DHX15 DHX16 DHX30 DHX32 DHX36 DHX37 DHX58 DIABLO DIMT1 DIS3 DIS3L DKC1 DLGAP4 DLST DMAP1 DMPK DNAAF10 DNAAF2 DNAJA1 DNAJA4 DNAJB1 DNAJB12 DNAJB14 DNAJB6 DNAJC10 DNAJC11 DNAJC19 DNAJC21 DNAJC3 DNAJC7 DNAJC8 DNM2 DNPEP DOCK3 DPEP2 DPH5 DPP8 DPY19L4 DRG1 DST DTNBP1 DTX3L DUSP10 DUSP16 DYNC1H1 DZIP3 EBAG9 EBNA1BP2 ECE1 ECHDC1 EEF1E1 EEF1G EFCAB11 EFL1 EFR3A EGLN2 EHBP1L1 EHD4 EI24 EIF1AD EIF2A EIF2AK2 EIF2AK3 EIF2AK4 EIF2B2 EIF2B3 EIF2S1 EIF2S3 EIF3E EIF3I EIF3L EIF4A3 EIF4E EIF4G2 EIF4G3 ELAPOR1 ELAVL1 ELF1 ELF2 ELK3 ELK4 ELMO1 ELMOD2 ELOA EMC9 EMG1 EML3 ENDOG EP300 EPG5 EPM2AIP1 EPRS1 EPSTI1 ERAP1 ERAP2 ERC1 ERCC6L2 ERI1 ERMARD ERP29 ETV6 EVI2B EWSR1 EXOC2 EXOC3 EXOC4 EXOSC1 EXOSC7 EXOSC9 EYA1 EYA3 FABP5 FAF1 FAF2 FAIM FAM107B FAM111A FAM114A2 FAM120AOS FAM120B FAM156B FAM162A FAM193A FAM216B FAM32A FANCI FANCM FARSA FARSB FASTK FBLN5 FBXL5 FBXL6 FBXO21 FBXO25 FBXO34 FBXO36 FBXO42 FBXO7 FBXO8 FCHSD1 FCMR FER1L5 FGL2 FH FHIP1B FKBP4 FKBP5 FLAD1 FLI1 FLOT1 FLYWCH2 FMR1 FNBP1 FNDC3A FNTB FOSB FRA10AC1 FSAF1 FTH1 FTSJ3 FUCA1 FXR2 FYB1 FYN FYTTD1 G3BP1 GABPA GADD45B GAL3ST4 GALC GALK1 GALK2 GALM GALNT1 GALT GANC GAPVD1 GARRE1 GART GATA3 GATAD1 GATB GBP2 GBP3 GBP6 GCA GCC2 GCLC GCLM GCN1 GEMIN2 GEMIN5 GEMIN8 GFM1 GFM2 GFUS GGA1 GIGYF2 GIMAP2 GIMAP4 GIMAP6 GIMAP7 GIMAP8 GIN1 GIPC2 GIT2 GKAP1 GLA GLB1 GLE1 GLG1 GLRX2 GLRX3 GLS GLT8D1 GLYR1 GMIP GMPR2 GNAI3 GNB1L GNL3 GNL3L GNPTAB GON4L GORASP2 GOSR2 GPANK1 GPATCH4 GPBP1 GPHN GPHRA GPN2 GPR132 GPR15 GPR155 GPR171 GPR174 GPR18 GPR180 GPR65 GPRIN3 GRAMD1A GRAP GRN GSK3B GSPT1 GSTM5 GTF2A1 GTF2H1 GTF2H3 GTF3C3 GTPBP4 H1-3 H1-4 H2AC20 H2AC6 H2AZ1 H2BC12 H2BC21 H3-3A HADHB HARS2 HAUS1 HAX1 HDLBP HEATR3 HEATR5A HEATR6 HECTD1 HELB HELQ HELZ HELZ2 HEMK1 HEMK2 HERC3 HERC5 HERC6 HES4 HEXA HIBADH HIBCH HIGD1A HIRA HLTF HM13 HMGA1 HMGCL HNRNPA2B1 HNRNPC HNRNPF HNRNPH1 HNRNPR HNRNPUL1 HOOK3 HP1BP3 HPS4 HSCB HSD17B11 HSDL2 HSP90AB1 HSPA4 HSPA5 HSPA8 HSPA9 HSPD1 HSPE1 HSPH1 HTT IARS1 ICE1 ICOS IDH3A IDNK IER2 IFI16 IFI35 IFI44 IFI44L IFI6 IFIH1 IFIT1 IFIT2 IFIT3 IFIT5 IFITM1 IFNAR1 IFNGR1 IFRD2 IFT43 IFT88 IKBKB IL15RA IL16 IL18BP IL18R1 IL2RA IL7R ILK IMMP1L IMMP2L IMMT IMP3 IMP4 IMPA1 IMPDH2 ING4 INIP INO80E INPP5F INSIG2 INTS15 INTS4 INTS8 INTS9 IP6K1 IPO11 IPO7 IQCC IRAK1BP1 IRAK2 IRAK4 IRF2 IRF7 IRS1 ISG15 ISG20 ITCH ITGA1 ITGA4 ITGAE ITGB7 ITPA ITSN2 IVD IWS1 JADE2 JAGN1 JAK1 JAK2 JAK3 JMJD6 JPT1 KANSL1L KAT5 KAT8 KATNA1 KCTD20 KDM4C KDM5A KDM5B KDM5C KDM6A KDM7A KEAP1 KHNYN KIAA0040 KIAA0319L KIAA0753 KIAA1586 KIF2A KIZ KLC1 KLHDC3 KLHL20 KLHL8 KLHL9 KMT2A KMT2D KPNA5 KPNA6 KRABD4 KRCC1 KRIT1 KRR1 KRT10 L3MBTL2 L3MBTL3 LACTB2 LAIR2 LANCL2 LAP3 LARP4 LARS1 LATS1 LAX1 LBH LBR LDAH LDHB LDLRAD4 LENG8 LEO1 LEPROT LETMD1 LGALS3BP LGALS8 LGALS9 LGMN LIG1 LINS1 LMAN1 LMF1 LNPEP LPAR6 LPCAT3 LPIN2 LPXN LRCH1 LRCH4 LRIF1 LRRC4C LSM12 LSM14A LTA LTAP1 LTV1 LY9 LY96 LYRM1 LYRM9 LYSMD2 MACROH2A1 MAEA MAF1 MAGOH MAGT1 MAK16 MALSU1 MAML2 MAN1A1 MAN2A1 MANEA MANF MAP2K3 MAP2K5 MAP3K2 MAPDA MAPKAPK5 MARCHF5 MAT2A MAX MBOAT1 MCCC1 MCCC2 MCEE MCL1 MCM9 MCPH1 MDC1 ME2 MED17 MED27 MED29 MED7 MEN1 METAP2 METTL14 METTL15 METTL18 METTL22 METTL25 METTL4 MEX3C MFAP1 MFF MFSD1 MFSD6 MFSD8 MGA MIA2 MIA3 MIB2 MICU2 MIER1 MIS18BP1 MIX23 MKRN1 MKRN2 MLKL MLX MLXIP MMADHC MMS19 MNAT1 MOB1A MOB3A MORC2 MORC3 MPDU1 MPLKIP MPP7 MPV17 MRE11 MRPL13 MRPL15 MRPL17 MRPL19 MRPL35 MRPL38 MRPL42 MRPL43 MRPL48 MRPL51 MRPL55 MRPL57 MRPL58 MRPL9 MRPS14 MRPS17 MRPS18B MRPS18C MRPS2 MRPS22 MRPS30 MRPS31 MRPS33 MRPS6 MSH2 MSH3 MSH6 MSL1 MSRA MSTO1 MT-ATP6 MT-ATP8 MT-CO1 MT-CO2 MT-CO3 MT-CYB MT-ND1 MT-ND2 MT-ND3 MT-ND4 MT-ND4L MT-ND5 MT-ND6 MT1E MT1M MTDH MTF1 MTF2 MTHFD2 MTHFS MTM1 MTMR1 MTO1 MTR MTRFR MTX1 MTX2 MVB12A MVP MX1 MX2 MYC MYCBP2 MYD88 MYH10 MYL6B MYO6 MYZAP N4BP1 N4BP2L1 N4BP2L2 NAA15 NAA16 NAA35 NAA50 NABP1 NABP2 NADSYN1 NAF1 NAGA NAPA NARS2 NAT10 NAXD NBAS NBN NCALD NCBP2 NCBP3 NCF4 NCOA4 NCOA5 NCOA7 NDFIP1 NDFIP2 NDST2 NDUFAF3 NDUFAF8 NDUFB4 NDUFB5 NECAP2 NEDD1 NEK4 NELFCD NEU1 NF1 NFAT5 NFATC1 NFATC2 NFE2L1 NFE2L2 NFRKB NFX1 NFYA NFYC NGLY1 NHLRC3 NIN NIPA2 NIPAL1 NIPBL NIPSNAP3A NKTR NMI NOA1 NOAZFP NOC3L NOL10 NOL7 NOL8 NOLC1 NOM1 NOP2 NOP58 NOP9 NOTCH1 NPLOC4 NRBF2 NRF1 NSD3 NSFL1C NSL1 NSUN2 NT5C1B NT5C3A NTHL1 NUB1 NUCKS1 NUDCD1 NUDT16 NUDT21 NUDT22 NUFIP2 NUMA1 NUP155 NUP188 NUP205 NUP35 NUP54 NUP58 NUP85 NUP93 NUP98 NXF1 OAS1 OAS2 OAS3 OASL OBI1 OFD1 OGFR OMA1 ORC3 ORC5 ORMDL2 OSBPL11 OSGEP OTUB2 OTUD4 OTUD5 OXA1L OXR1 P2RY10 P4HA1 P4HTM PAG1 PAK3 PAN2 PANK2 PANK3 PAPOLG PAPSS1 PARD6B PARG PARP1 PARP11 PARP12 PARP14 PARP4 PARP9 PARVG PATJ PBX2 PCBP1 PCCA PCCB PCGF1 PCM1 PCMTD1 PCNX1 PDCD11 PDCD2 PDCL3 PDE8A PDF PDGFRA PDHA1 PDHB PDIA4 PDK3 PDLIM2 PDLIM5 PDLIM7 PDPK1 PDXK PDZRN3 PECAM1 PELO PELP1 PEPD PER1 PEX13 PEX14 PEX2 PEX3 PFKP PGAM1 PGBD2 PGK1 PGM3 PHACTR2 PHACTR4 PHC3 PHF1 PHF10 PHF11 PHF14 PHF23 PHF3 PHF6 PHRF1 PI4K2B PIGG PIGM PIGV PIGX PIK3C2A PIK3C3 PIK3CD PIP4K2C PITHD1 PITPNA PITPNB PJA2 PLA2G4C PLAAT2 PLAAT4 PLEKHA1 PLEKHA2 PLEKHA3 PLEKHG1 PLEKHM2 PLEKHO2 PLPBP PLRG1 PLSCR1 PML PMM1 PMM2 PMPCA PMPCB PMS1 PMS2 PNP PNPLA8 PNPT1 POGZ POLDIP2 POLDIP3 POLG POLH POLL POLR1B POLR1C POLR1H POLR2A POLR2B POLR2G POR POU2F1 PPAN PPAT PPFIA1 PPFIBP1 PPFIBP2 PPID PPIH PPIL3 PPIL4 PPIP5K2 PPM1K PPP1CC PPP1R10 PPP1R16B PPP1R2 PPP1R8 PPP2R1A PPP2R2A PPP2R5A PPP2R5C PPP3CB PPP4R1 PPP4R2 PPP5C PPP6C PPRC1 PPWD1 PRDX2 PREB PREPL PRIM2 PRKAB1 PRKAG1 PRKAR1A PRKCB PRKDC PRKX PRMT3 PRNP PRPF19 PRPF3 PRPF38A PRPF39 PRPF4 PRPF6 PRPF8 PRPSAP2 PRR14L PRRC2A PRRC2C PSEN1 PSIP1 PSMA2 PSMA3 PSMB3 PSMB5 PSMB8 PSMB9 PSMC4 PSMD12 PSMD2 PSME1 PSME3IP1 PSMF1 PSMG2 PSMG3 PTAR1 PTGES3 PTPN11 PTPN13 PTPRCAP PTRH2 PUM3 PURA PUS1 PUS10 PUS3 PUS7L PVRIG PXMP4 PYCR2 PYGO2 PYHIN1 PYM1 QRSL1 R3HDM1 RAB11FIP4 RAB12 RAB21 RAB2B RAB33B RAB3GAP2 RAB4B RAB5C RAB8B RABEP1 RABGAP1 RABGAP1L RAD23B RAD51C RAD9A RAP1A RAPGEF1 RAPGEF6 RARS1 RASA1 RASA2 RASGEF1B RASSF7 RAVER1 RBBP5 RBCK1 RBFA RBL1 RBL2 RBM10 RBM18 RBM25 RBM27 RBM34 RBM43 RBM5 RCBTB1 RCC1L RCHY1 RCOR1 REEP3 RELCH REPIN1 REPS1 RERE RESF1 RETREG1 REXO1 REXO4 RFK RGS1 RGS19 RGS2 RHOG RHOH RHOT1 RIC1 RIGI RILPL2 RING1 RINT1 RIOK1 RIOK2 RIPK2 RMDN1 RMP64 RNASEH2B RNASEH2C RNF111 RNF113A RNF114 RNF123 RNF130 RNF14 RNF166 RNF2 RNF213 RNF31 RNF40 RNF8 RNMT RNPS1 ROCK1 ROCK2 ROS1 RPA1 RPA2 RPE RPL18A RPL21 RPL26 RPL28 RPL29 RPL31 RPLP1 RPN1 RPRD2 RPS13 RPS18 RPS19BP1 RPS4X RPS5 RPS6KA5 RPS6KC1 RRBP1 RREB1 RRN3 RRP1 RRP12 RRP7A RSAD2 RSBN1L RSRC2 RSRP1 RTCB RTF2 RTKN2 RTP4 RUBCN RUFY1 RUVBL2 RWDD2B RYK S100PBP SACM1L SACS SAE1 SAFB SAFB2 SALL2 SAMD9 SAMD9L SAMHD1 SAMSN1 SAP130 SAR1B SAT1 SCAF11 SCAMP3 SCAPER SCFD1 SCLT1 SCML1 SCO1 SCOC SCRN3 SCYL3 SDHA SDHAF2 SDHB SDR39U1 SEC22B SEC23A SEC23B SEC24C SEC31A SECISBP2L SECTM1 SELENOO SEPHS1 SEPHS2 SEPTIN6 SERBP1 SERTAD1 SESN1 SETD2 SETDB1 SETX SF3A3 SF3B4 SFI1 SFXN1 SGTA SH2D2A SHC1 SHFL SHISA5 SHLD2 SHMT2 SHOC2 SHPRH SIAH2 SIDT1 SIGLEC12 SIK2 SIPA1L1 SIPA1L2 SIRPG SIT1 SKA2 SKIC3 SKIC8 SKIL SLA SLAMF1 SLBP SLC10A7 SLC15A4 SLC16A7 SLC18B1 SLC19A2 SLC20A1 SLC22A17 SLC25A11 SLC25A17 SLC25A32 SLC25A36 SLC25A39 SLC25A5 SLC27A5 SLC2A3 SLC30A5 SLC30A6 SLC35A1 SLC35A3 SLC35A5 SLC35B3 SLC38A5 SLC38A9 SLC39A1 SLC39A10 SLC3A2 SLC41A1 SLC46A3 SLC4A1AP SLC4A7 SLC60A1 SLF2 SLFN12L SLFN5 SLX4IP SLX9 SMAD2 SMARCA4 SMARCB1 SMARCC1 SMARCC2 SMC1A SMC3 SMC5 SMC6 SMCHD1 SMCO4 SMG7 SMIM15 SMIM8 SMN1 SMU1 SMURF2 SMYD3 SNAP47 SNAPC3 SNAPIN SND1 SNN SNRNP200 SNRNP27 SNRNP40 SNRNP48 SNRNP70 SNUPN SNURF SNX1 SNX11 SNX13 SNX17 SNX19 SNX2 SNX25 SNX27 SNX29 SNX6 SNX9 SOCS3 SOCS4 SOD1 SP100 SP110 SP140 SPECC1L SPIDR SPOUT1 SPR SPRYD7 SPTAN1 SPTBN1 SPTLC2 SPTY2D1 SRBD1 SRFBP1 SRP19 SRP68 SRP72 SRPK1 SRPK2 SRPRB SRRT SRSF1 SRSF11 SRSF2 SRSF4 SRSF6 SSBP2 SSH2 SSR1 ST6GAL1 ST6GALNAC5 ST7L STAG1 STAG2 STAM2 STAMBP STAT1 STAT2 STAT3 STAT5A STAT6 STIM1 STING1 STIP1 STK3 STK38 STT3A STX16 STX17 STX18 STXBP2 STXBP3 STXBP4 SUCLG1 SUMF2 SUPT16H SUPT20H SUPT6H SURF6 SUSD3 SWT1 SYMPK SYNCRIP SYNE2 SYNJ1 SYNPO2 SYNRG SYPL1 TADA2B TAF1 TAF12 TAF15 TAF1B TAF3 TAF6L TAMM41 TANGO2 TANGO6 TANK TAP2 TAPBP TARBP2 TARDBP TARS1 TASOR2 TASP1 TBC1D1 TBC1D10C TBC1D23 TBC1D4 TBCK TBL1XR1 TC2N TCEA1 TCEAL1 TCF20 TCP1 TDP2 TDRD7 TECPR1 TEDC1 TENT2 TEP1 TESPA1 TEX261 TEX264 TFAM TFE3 TFG THADA THAP5 THAP6 THAP7 THOC1 THOC2 THRAP3 THUMPD3 TIA1 TIMM9 TIMMDC1 TKT TLE4 TM2D3 TM7SF3 TM9SF2 TMBIM1 TMC8 TMCO6 TMED2 TMED4 TMEM11 TMEM126B TMEM128 TMEM129 TMEM131 TMEM140 TMEM167A TMEM176A TMEM179B TMEM184C TMEM187 TMEM204 TMEM260 TMEM33 TMEM41B TMEM59 TMEM63A TMEM69 TMEM70 TMEM87B TMEM97 TMF1 TMPO TMPRSS2 TMX1 TNFAIP8 TNFRSF1A TNFRSF25 TNFSF10 TNFSF13B TNKS2 TNPO3 TNRC6C TOB2 TOM1 TOMM40 TOMM70 TOP1 TOP3A TOP3B TOPBP1 TOR1AIP1 TOR1B TOX4 TP53BP1 TPM1 TRA2A TRAF2 TRAF3IP3 TRAFD1 TRANK1 TRAP1 TRAPPC2 TRAT1 TREX1 TRIB2 TRIB3 TRIM14 TRIM21 TRIM22 TRIM24 TRIM25 TRIM26 TRIM27 TRIM38 TRIM4 TRIM44 TRIM5 TRIM6 TRIP11 TRIP4 TRMT11 TRMT112 TRMT13 TRMT2A TRMT61B TRNT1 TRO TRPC4AP TRPM7 TRPS1 TRRAP TSACC TSFM TSG101 TSPYL1 TSPYL2 TSR2 TTBK2 TTC1 TTC13 TTC14 TTC17 TTC19 TTC39C TTC9C TTI2 TTLL5 TUBA4A TUBB TUBB4B TUBG1 TUBGCP2 TUBGCP3 TUT7 TXLNG TXN2 TYW3 U2AF2 U2SURP UAP1 UBA7 UBALD1 UBAP2 UBE2B UBE2D3 UBE2D4 UBE2G1 UBE2J2 UBE2L3 UBE2L6 UBE2N UBE2Q2 UBLCP1 UBQLN2 UBQLNL UBR2 UBR3 UBR4 UBTF UBXN4 UCHL3 UCK1 UFD1 UGP2 UMPS UNC93B1 UQCC2 UQCRC2 URGCP USP1 USP10 USP15 USP18 USP37 USP40 USP44 USP5 USPL1 UTP11 UTP14A UTP20 UTP23 UXS1 VAMP2 VAMP8 VAPA VCF1 VCPIP1 VDAC2 VEZF1 VPS13B VPS13C VPS26A VPS28 VPS35 VPS35L VPS50 VPS51 VPS53 VRK2 WAC WAPL WARS1 WARS2 WASHC3 WDFY1 WDR18 WDR26 WDR45B WDR48 WDR6 WDR7 WDR75 WDR76 WRN XAB2 XAF1 XPNPEP1 XPO1 XPR1 XRCC5 XRCC6 XRN1 XRN2 YIPF4 YJU2 YME1L1 YTHDC1 YTHDC2 YWHAH ZBP1 ZBTB18 ZBTB20 ZBTB25 ZBTB45 ZBTB48 ZC3H13 ZC3H15 ZC3H6 ZC3H8 ZCCHC10 ZCCHC2 ZCCHC8 ZER1 ZFAND4 ZFP36L1 ZFP91 ZFR ZFX ZFYVE27 ZHX2 ZMPSTE24 ZMYM2 ZMYM4 ZMYM6 ZNF101 ZNF106 ZNF107 ZNF136 ZNF140 ZNF146 ZNF155 ZNF160 ZNF181 ZNF184 ZNF197 ZNF207 ZNF212 ZNF217 ZNF232 ZNF248 ZNF250 ZNF260 ZNF267 ZNF276 ZNF277 ZNF28 ZNF280D ZNF281 ZNF292 ZNF30 ZNF320 ZNF326 ZNF334 ZNF33A ZNF407 ZNF410 ZNF451 ZNF468 ZNF473 ZNF480 ZNF493 ZNF512 ZNF518A ZNF518B ZNF524 ZNF544 ZNF554 ZNF57 ZNF581 ZNF593 ZNF605 ZNF655 ZNF672 ZNF674 ZNF681 ZNF682 ZNF7 ZNF700 ZNF701 ZNF709 ZNF717 ZNF724 ZNF75D ZNF789 ZNF808 ZNF816 ZNF831 ZNF841 ZNF845 ZNF92 ZNFX1 ZNHIT3 ZNHIT6 ZRANB2 ZSCAN18 ZSCAN21 ZSCAN26 ZSWIM7 ZYG11B ZZEF1
Column: mmc2.xlsx-Sheet_1-Supplementary_Table_1_Weighted_gene_co-expression_network_modules_and_module_gene_members_related_to_Figure_7
Caption: FOS was the second highest ranked gene within module 5 for intramodular gene connectivity (**Table S1**)  Table S1. Weighted gene co-expression network modules and module gene members, related to Figure 7Genes are listed in rank order of degree of connectivity with other genes within the module

Genes (212): ABCB10 ACTB ADAM8 ADGRG1 AHNAK ALOX5AP ANXA1 ANXA2 ANXA6 AP1S2 AP2M1 APOBEC3C APOBEC3F APOBEC3G ARHGAP8 ARPC2 ARPC5L ARPP19 ARRB2 ATOX1 ATP1B3 ATP2B1 ATP5MC3 ATP5MJ B2M BABAM2 BHLHE40 BIN2 BTN2A1 C12orf75 CABIN1 CALM2 CAPN2 CBX3 CCDC124 CCDC167 CCL4L1 CCL5 CD48 CD52 CD63 CD74 CD81 CD99 CETN2 CLEC12A CLEC2B CLIC1 CLIC5 CMA1 CMPK1 COMT CPD CSF1 CST7 CX3CR1 CYFIP2 DBI DHRS7 DIAPH1 DNAJC1 DRAP1 DYNLRB1 EED EML4 EMP3 ETFB FAM89B FBXW7 FGFBP2 FKBP2 FLNA GADD45A GAPDH GDE1 GLIPR1 GLIPR2 GNA13 GNG5 GNLY GOLIM4 GPR141 GRINA GZMB GZMH GZMM HCST HDDC2 HOPX ID2 IDS IFI27 IFI27L2 INSIG1 ISCA1 ISYNA1 ITGB1BP1 ITGB2 ITM2A JAKMIP2 KLRF1 KLRG1 KLRK1 KRTCAP2 LDHA LFNG LGALS1 LGALS3 LRRC8A MAP4K1 MATK MCRIP1 MGST2 MGST3 MICOS13 MYCBP MYL12B MYL6 MYO1F MYO1G MYO9B NDUFA11 NDUFC2 NEDD8 NKG7 NUP42 OAZ1 ORAI1 PCGF2 PFDN5 PICALM PLEK PLEKHA5 PLP2 POMP PPIA PPP1R12A PPP3CA PRDM1 PREX1 PRKCH PTRHD1 PTS PTTG1 PTTG1IP PYCARD RAB24 RAB27A RAB4A RABAC1 RAP1B RAPGEF2 RASGEF1A REEP5 RGS9 RHOA RHOC RUNX3 S100A10 S100A11 S100A4 SAMD3 SEC11C SELENOT SEPTIN11 SERF2 SERTAD3 SF3A2 SFT2D1 SH3BGRL SH3BGRL3 SKAP2 SLAMF7 SLC25A4 SLIRP SNF8 SNRPC SPINK2 SRI SRM SSBP4 STAT4 SUMO2 SUMO3 TBX21 TESC TGFB1 TGFBR3 TGIF2 TIAM2 TIMP1 TMEM120A TMEM39B TMEM50A TNFRSF18 TNFRSF1B TSEN54 TSPAN2 TSPAN32 TXN UBB UBL5 UCP2 USP28 VAMP5 VOPP1 YWHAB YWHAZ ZEB2 ZNF596 ZNF8 ZYX
Column: mmc2.xlsx-Sheet_1-Unnamed_1

Genes (172): ACTN1 ANAPC15 ANXA11 ARHGAP12 ARL4C AUP1 BAIAP3 BCL10 BCL2 BECN1 BPHL BRPF1 BTF3 BTG1 CASP3 CBLL1 CBX7 CD69 CDC26 CDC42SE2 CDIPT CFAP410 CHD6 CIRBP COMMD9 COX7C CREBZF CRYBG1 CTDSP1 CYTH1 DAZAP1 DAZAP2 DDT DENND4A DNTTIP2 EFCAB8 EIF1 EIF1B EIF3G EIF4A1 EIF5 ENDOV ESYT1 FAM133B FBXW5 FGFR1OP2 FLT3LG FOXP1 FUOM FUZ GAR1 GNAS GNL1 GOLM2 GPR3 GSTT1 H1-10 HINT2 IDH1 ING2 INO80B ITGB1 JUND KLHDC2 LST1 MAP2K4 MAP3K5 MAP3K7 MAPK6 MBNL1 MED19 MIEF1 MINK1 MISP MIXL1 MLLT3 MMD MPZL3 MTMR3 NACA NECAP1 NEIL2 NIFK NR1H2 NRIP1 NT5DC1 OSER1 PAN3 PCP2 PITPNM1 POLR1F PPP1CB PPP1R35 PRCC PRXL2C PTGER4 RABGEF1 RALGPS2 RANBP1 RASA3 RBMS1 RBMXL1 RCN3 RCSD1 RFLNB RHBDD2 RNF19A ROMO1 RPL13A RPL22 RPL23 RPL27 RPL27A RPL37 RPL38 RPL41 RPL5 RPL6 RPL9 RPS14 RPS16 RPS17 RPS21 RPS24 RPS25 RPS26 RPS29 RPS3 RPS7 SAP30BP SBDS SEC14L1 SELENOI SELENOM SFMBT1 SH3GLB2 SIK1 SLC25A6 SLC38A1 SLC50A1 SMDT1 SMG9 SMIM10L1 SON SPINT2 ST3GAL1 STRAP SUSD6 TAF9 TATDN1 TBCE THUMPD1 TMEM156 TMEM243 TMUB1 TSLIG3B TTF1 TUBB2B UBAP1 UBE2J1 UBE2S USF2 USP16 USP3 VEGFB WDR37 ZFP30 ZMYND19 ZNF256 ZNF394 ZNF414 ZNF562
Column: mmc2.xlsx-Sheet_1-Unnamed_3

Genes (222): ABHD3 ADD3 ADSL AFDN AKAP9 ALCAM ALDH18A1 ALDOA ALG13 ALG3 ANKFY1 ANKRD13C ARID4A ARID5B ARL6IP1 ARMCX1 BACH2 BCLAF1 BEX1 BEX4 BICDL1 BZW2 CA6 CAMK4 CCM2 CCR7 CCT2 CD28 CHD7 CHMP2B CHMP7 CLK1 COG7 COTL1 CR1 CSNK1G3 CSRNP1 CUL7 CYB5A CYLD DAAM1 DDX24 DDX5 DEDD2 DGKA DHX9 DIP2C DNASE1L1 DNM3 DOCK10 DOCK9 EEF1A1 EGLN3 EIF3H EIF4A2 ENO2 EVI2A EVL EYA4 FAM3A FCGRT FOS GLOD4 GPR183 HEATR1 HIF1A HIVEP2 HNRNPA1 HNRNPH3 HPCAL1 HSBP1L1 HSF1 ICAM2 ID3 IFNGR2 IL6ST INPP4B INTS13 IPCEF1 IRF3 ITGA6 ITPR2 JUNB KAT6A KCNA3 KHDRBS1 LEF1 LIME1 LIMS1 LRPPRC LTB MAGEH1 MALT1 MAP3K1 MAP4K4 MATR3 MINDY3 MORF4L1 MRFAP1 NAP1L1 NEMF NFKB1 NFKBIZ NOL11 NUP50 OARD1 ODR4 OSBP PABPC1 PARP15 PARVB PCED1B PCF11 PCNX2 PDE4B PDK1 PLEKHF2 PNRC1 POGLUT1 PPIL6 PPP1R15A PPP1R15B R3HDM4 RACK1 RARS2 RASGRF2 RBBP6 RBMX RCAN3 RFX3 RGCC RGS10 RIC3 RIPOR2 RNF187 RPAP2 RPL10A RPL12 RPL13 RPL14 RPL18 RPL22L1 RPL23A RPL24 RPL3 RPL30 RPL32 RPL7A RPL8 RPLP0 RPLP2 RPS12 RPS20 RPS23 RPS28 RPS8 RPS9 RPSA S1PR1 SARAF SATB1 SCG5 SEC24B SELL SEPTIN1 SERINC1 SF1 SFPQ SGK3 SIGMAR1 SINHCAF SIPA1 SLC30A7 SLC9A9 SMAP2 SMARCA5 SOCS1 SORBS3 SPOCK2 SRPRA SRSF7 STAU1 STK17A STK24 SUCLG2 TBC1D15 TCF7 THAP11 THYN1 TIAM1 TLDC2 TLK1 TMEM131L TMEM263 TNFRSF10A TNFRSF10D TNFSF8 TNRC6B TPT1 TRA2B TRAF3IP2 TREML2 UBA2 UBE3A USP20 USP34 USP36 USP4 USP53 UTRN VPS37B WDR11 WDR33 WSB1 YDJC ZC3HAV1 ZDHHC6 ZEB1 ZFP36 ZNF331 ZNF44 ZNHIT2
Column: mmc2.xlsx-Sheet_1-Unnamed_4

Paper: PMC10582365
